Source: Rummagene, which extracts columns of genes from supplementary tables. Genes are given as human symbols even where the study used another organism, and not in the table's order.

Genes (1517): AAMDC AATF ABCE1 ABCF3 ABHD17B ABRACL ACAP1 ACAT1 ACBD5 ACSL3 ACTR10 ACTR6 ACTR8 ACYP2 ADD1 ADD3 ADPGK ADPRS AHI1 AHSA1 AIF1 AIG1 AIM2 AIP AK2 AK6 AKAP10 AKAP8L ALAS1 ALG11 ALG13 ALG6 ALOX5AP ALYREF AMN1 AMZ2 ANAPC1 ANAPC10 ANG ANKIB1 ANKLE2 ANKRA2 ANKRD13A ANKRD26 ANKRD37 ANKRD49 ANXA11 AP1G2 AP1S3 AP4B1 APEX1 APH1B APIP APLP2 APOO APPL1 AQR ARCN1 AREG ARFIP1 ARFRP1 ARHGAP17 ARL1 ARL13B ARL14EP ARL16 ARL4A ARL6IP5 ARL6IP6 ARLN ARMC8 ARMCX6 ARPC1A ARPC5L ATF2 ATF3 ATF7 ATF7IP2 ATG101 ATIC ATOX1 ATP1B1 ATP1B3 ATP2C1 ATP5F1B ATP5F1C ATP5IF1 ATP5MC1 ATP5MK ATP5PD ATP6V0A1 ATP6V1D ATP6V1F ATP6V1H ATPSCKMT BACC1 BAZ2B BBLN BBS4 BCCIP BCL11A BCL2A1 BCL2L12 BDH2 BEX2 BFSP2 BHLHE41 BICDL1 BIN2 BIN3 BKGD BLCAP BLOC1S5 BLVRA BMAL1 BNIP3L BOLA3 BORCS5 BORCS7 BORCS8 BPGM BPTF BRCC3 BRD8 BRMS1L BTD BTF3L4 BTK BTLA BTN2A1 BUD23 BUD31 C11orf24 C11orf98 C12orf57 C12orf75 C17orf58 C18orf32 C1D C1orf162 C22orf39 C2orf42 C4orf33 CA2 CACYBP CALCOCO1 CALHM6 CAMKMT CAMTA1 CAND1 CAPG CAPN10 CAPNS1 CAPRIN1 CAPZB CARD16 CARD19 CASD1 CASP1 CASP8AP2 CASP9 CBLL1 CCAR1 CCDC138 CCDC146 CCDC174 CCDC25 CCDC28A CCDC32 CCDC66 CCDC77 CCDC82 CCDC91 CCL3 CCL3L3 CCL4 CCL4L2 CCNB1IP1 CCND3 CCNH CCNI CCR7 CCT2 CCT4 CCT6A CCZ1 CCZ1B CD1C CD2 CD200 CD22 CD274 CD2AP CD3D CD52 CD80 CD81 CD86 CD9 CD96 CDC123 CDC27 CDCA7L CDIPT CDK11A CDK14 CDK2AP1 CDK4 CDK5RAP1 CDK5RAP2 CDK5RAP3 CDKN3 CENATAC CENPK CENPM CENPN CENPW CEP162 CEP170 CEP192 CEP20 CEP350 CEP57 CEP63 CEP95 CERS2 CETN2 CFAP20 CFAP298 CFAP68 CFAP97 CFDP1 CGRRF1 CHCHD1 CHCHD5 CHCHD6 CHD1 CHD6 CHD7 CHID1 CHMP3 CHMP4A CHRAC1 CIAO2A CISD3 CIZ1 CKAP2 CKAP5 CKB CKS2 CLEC2D CLEC4A CLN8 CLPP CLTB CMAS CMC2 CNDP2 CNIH1 CNOT2 CNOT7 CNPY2 CNST COA1 COA3 COA5 COCH COG1 COLGALT1 COMMD1 COMMD10 COMMD2 COMMD6 COMMD8 COP1 COPA COPRS COPS3 COPS4 COPS6 COPS8 COPS9 COPZ1 COQ5 COQ6 COX10 COXFA4L3 CPD CPNE1 CRBN CREM CRNKL1 CRYZL1 CSDE1 CSTF1 CSTF3 CTNNA1 CTNNAL1 CTR9 CTSH CUL3 CUL5 CUL9 CUTA CWC27 CXCL8 CXorf65 CYB5A CYB5B CYB5D2 CYB5R1 CYCS CYFIP2 CYP2R1 CYP4V2 CYTH2 DAP3 DARS1 DBI DBNDD2 DBNL DCAF13 DCPS DCTN1 DCTN3 DCTN6 DCTPP1 DCUN1D4 DCXR DDA1 DDAH2 DDB1 DDIT3 DDT DDX10 DDX27 DDX42 DDX47 DDX52 DDX54 DDX55 DEF8 DEK DEMA1 DENND2D DERA DERL2 DESI1 DESI2 DGKA DGUOK DHDDS DHPS DHRS7B DHX36 DHX38 DHX8 DIABLO DLGAP4 DMAC2L DMTF1 DNAAF1 DNAJB1 DNAJB14 DNAJB4 DNAJC17 DNAJC18 DNAJC19 DNAJC2 DNAJC7 DNASE1L3 DNHD1 DNPH1 DOCK11 DPM1 DPP8 DPY30 DRC9 DRG1 DTWD1 DUSP1 DUSP12 DUSP23 DUT DYM DYNC1I2 DYNC1LI1 DYNC1LI2 DYNLL1 DYNLT1 DYNLT2B E2F5 EAPP EBAG9 EBP ECHDC2 ECI2 EFHC1 EGLN2 EGR1 EHBP1 EIF1B EIF2S1 EIF3C EIF3J EIF3M EIF4A2 EIF4E2 EIF4G2 EIPR1 ELAC2 ELOC ELP2 ELP6 EMC3 EMC6 EMC9 EMG1 EML4 EMSY ENY2 EOLA2 EPB41L2 EPS15L1 EPS8L2 EPSTI1 ERCC1 ERCC4 ERCC5 ERGIC2 ERLIN2 ESD ESYT1 ETFB ETFRF1 ETNK1 EVL EXOSC1 EXOSC10 EXOSC3 EXOSC4 EXOSC7 EXOSC8 EXOSC9 FAABTP FABP1 FAM114A1 FAM120AOS FAM174C FAM193B FAM76B FANCB FANCD2 FANCL FBH1 FBL FBXO22 FBXO28 FBXO38 FBXO6 FBXW4 FBXW7 FCER1G FCMR FDPS FEZ1 FEZ2 FIBP FLOT2 FNBP4 FNTA FRYL FSAF1 FTH1 FUBP1 FUNDC1 FUNDC2 FXR1 FYN G0S2 G6PC3 GABARAPL2 GAK GAPT GART GATD3 GBA2 GCA GCC2 GCHFR GDE1 GEMIN2 GET1 GFER GGH GLDC GLOD4 GLRX2 GMFB GMFG GMPPA GMPR2 GNG2 GNG5 GOLGA7 GOLGA8B GOLT1B GORAB GPALPP1 GPATCH3 GPATCH4 GPHRA GPHRB GPR108 GPR183 GPS1 GPSM3 GPX7 GRAMD1C GRPEL1 GSDMD GSN GSTK1 GTF2B GTF2H2C GTF3C2 GTPBP10 GTPBP8 GTSF1 GUCD1 GZF1 GZMA GZMB H1-2 H1-4 H2AC12 H2AC14 H2AC18 H2AC20 H2AZ1 H2BC11 H2BC12 H3C10 H4C11 H4C14 H4C3 HACD3 HACL1 HAGH HAUS2 HAUS8 HBS1L HCST HDAC3 HDAC9 HELZ HHEX HIGD1A HIGD2A HIKESHI HIRIP3 HLA-DMB HLTF HMGB2 HMGB3 HMGN2 HMGXB4 HNRNPR HOOK1 HOOK2 HOPX HPS1 HSBP1L1 HSD17B6 HSDL1 HSPA14 HSPB1 HSPBAP1 HSPE1 HSPH1 HTATIP2 ICAM2 IDH1 IDH3A IDNK IER3 IFITM1 IFT20 IFT25 IFT43 IFT74 IGLL5 IK IL10RB IL15RA ILF3 ILKAP IMMP1L IMMP2L IMP4 ING2 ING5 INO80 INO80C INTS10 INTS6 INTS8 IP6K2 IRF2 IRF2BP2 ISCA2 ISG15 ISG20 ISY1 ITGAE ITGB1BP1 ITM2A ITM2B ITPA IVD JAGN1 JCHAIN JMJD6 JPT1 KANSL2 KARS1 KAT2A KAT5 KATNBL1 KBTBD2 KDM5B KGD4 KIAA1143 KIAA1586 KIF2A KIZ KLF13 KLHL18 KLHL7 KLK1 KLRB1 KLRD1 KLRK1 KPNB1 KRCC1 KRIT1 KYNU L3HYPDH LAGE3 LAMB1 LAMTOR1 LAMTOR3 LAMTOR5 LAT2 LBH LCMT1 LCORL LDHA LDHB LEPROTL1 LLPH LMO7 LOC102724594 LRP2BP LSM10 LSM5 LSM6 LSM7 LST1 LTV1 LUZP1 LY86 LY96 LYAR LYPLAL1 LYRM4 LYSMD2 LYZ LZIC MACROH2A1 MAD2L1 MAD2L2 MAGEH1 MAGOH MAGOHB MALSU1 MAN1A2 MAN2B1 MAP2K2 MAP3K13 MAP3K4 MAP4K1 MAP4K5 MAPK8 MARF1 MBD4 MCCC2 MCEE MCFD2 MCM7 MCTS1 MCUB MDH1 MDP1 MEA1 MED10 MED11 MED19 MED21 MED22 MED30 MED31 MED6 MED8 MEF2A MEI1 MEMO1 METAP1 METRNL METTL14 METTL17 METTL18 METTL21A METTL23 METTL26 METTL5 METTL8 METTL9 MFF MFSD11 MFSD8 MGA MGLL MGST3 MIA3 MICOS10 MIS12 MKI67 MMADHC MMP12 MOSPD1 MPC1 MPC2 MPHOSPH6 MPHOSPH9 MPI MPRIP MRFAP1L1 MRM2 MRPL1 MRPL11 MRPL14 MRPL15 MRPL16 MRPL17 MRPL2 MRPL21 MRPL24 MRPL27 MRPL28 MRPL32 MRPL33 MRPL34 MRPL35 MRPL36 MRPL39 MRPL42 MRPL44 MRPL48 MRPL52 MRPL54 MRPL55 MRPL58 MRPS11 MRPS16 MRPS18B MRPS2 MRPS28 MRPS30 MRPS33 MRPS34 MRPS35 MRPS7 MT1X MT2A MTA3 MTCH2 MTCP1 MTERF3 MTF2 MTHFD1 MTHFS MTRF1 MTRR MUS81 MUTYH MXI1 MYCBP MYEF2 MYG1 MYO1E MYO9B MZT1 NAA10 NAA16 NAE1 NAGK NANS NAPG NASP NAXE NCAPH2 NCBP2AS2 NCOA7 NCR3 NCSTN NDUFA12 NDUFA7 NDUFA8 NDUFAF1 NDUFAF4 NDUFAF6 NDUFAF7 NDUFB10 NDUFB3 NDUFB5 NDUFB7 NDUFB9 NDUFS3 NDUFS5 NDUFS8 NECAP1 NECAP2 NEDD4L NEIL1 NEK1 NELFE NEMF NFKBIA NFKBIE NFRKB NFYC NGDN NGLY1 NIFK NIT2 NME1 NME3 NMI NMRAL1 NOL12 NOP2 NOPCHAP1 NPRL2 NRROS NSA2 NSFL1C NSMCE1 NSMCE2 NSMCE4A NSRP1 NSUN5 NT5C NTMT1 NTPCR NUBP1 NUDC NUDT1 NUDT5 NUDT9 NUF2 NUFIP2 NUP160 NUP205 NUP214 NUP35 NUP42 NUP85 NUP93 NUSAP1 NVL NXF1 OARD1 OASL OAZ2 OCIAD1 ODF2L OLA1 ORC4 ORMDL1 OSBPL8 OVCA2 OXSM P2RX5 P2RY10 PACC1 PAF1 PAFAH1B1 PAIP1 PAM16 PAN2 PANK2 PAPOLA PARL PARP1 PAXX PBX4 PCGF1 PCLAF PCMT1 PCNP PDCD10 PDCD2L PDCD5 PDE6D PDHA1 PDHB PDZD11 PEPD PET117 PEX1 PEX19 PEX2 PFDN1 PFDN2 PFDN4 PGD PGLS PHAX PHB2 PHC3 PHF1 PHF20 PHF23 PHYH PIBF1 PIGC PIGH PIGT PIH1D1 PIK3CB PIK3CG PIK3R4 PIP4P1 PITHD1 PKIG PKNOX1 PLA2G12A PLAAT2 PLAAT3 PLAAT4 PLAUR PLCG2 PLEKHJ1 PLGRKT PLPBP PLRG1 PNKD PNN PNP POC1B POLB POLD2 POLG2 POLR1D POLR1F POLR2E POLR2F POLR2G POLR2H PON2 POP1 POP4 POP7 PPA1 PPCDC PPFIA1 PPID PPIE PPIG PPIH PPIL2 PPM1N PPP1R7 PPP2R1A PPP2R3C PPP2R5A PPP4R2 PRC1 PRCD PRDX1 PRDX3 PRDX5 PRIM1 PRPF18 PRPF31 PRPF40A PRPF8 PRPS1 PRPSAP1 PRR14 PRR14L PSMA3 PSMA4 PSMA6 PSMB5 PSMB7 PSMB8 PSMB9 PSMC1 PSMC2 PSMC3IP PSMC4 PSMC6 PSMD1 PSMD2 PSMD4 PSMD6 PSMD7 PSMD8 PSMD9 PSME3 PSPC1 PSTK PSTPIP1 PTK2 PTP4A2 PTPN11 PTPN22 PTPN4 PTPRE PTRHD1 PTS PTTG1 PUS3 PUS7L PWP1 PWWP2A PYM1 PYROXD1 QTRT2 RAB11A RAB18 RAB24 RAB29 RAB31 RAB34 RAB3IP RAB5A RAB6A RAB8B RAC1 RAC2 RAD51AP1 RAD51B RAD51C RALA RALB RAMAC RAN RANBP1 RARS1 RARS2 RASGRP2 RASGRP3 RBBP7 RBBP8 RBIS RBM22 RBM34 RBM4 RBM5 RBM7 RBMX2 RBPJ RCN2 RCOR3 RDX RELB REPS1 RER1 RERE RESF1 REV1 REXO2 RFC1 RFC4 RFXANK RGL4 RGS1 RGS10 RGS19 RGS2 RHOG RIDA RIMOC1 RLIG1 RLIM RMDN1 RMND1 RMP64 RNASE4 RNASE6 RNASEK RNF10 RNF113A RNF114 RNF121 RNF13 RNF167 RNF31 RNF34 RNF5 RNF8 RP9 RPA2 RPA3 RPAP3 RPE RPL22L1 RPL26L1 RPL39L RPP30 RPP38 RPS10 RPS12 RPS19BP1 RRAS2 RRP36 RSL1D1 RTL8C RTRAF RUBCNL RUFY1 RUVBL2 S100A11 S100A4 S100PBP S1PR1 SAAL1 SAFB2 SAMD12 SAMD9L SAP30BP SARAF SARNP SART1 SAT1 SAT2 SCAF4 SCAMP2 SCAPER SCNM1 SCNN1B SCO1 SCP2 SCRN1 SDAD1 SDCCAG8 SDF2L1 SDHA SDHAF2 SDR39U1 SELENOW SENP2 SERPINB8 SETD5 SETDB2 SF3A1 SGK3 SGO1 SH3KBP1 SHKBP1 SIKE1 SIN3A SINHCAF SIRT7 SIVA1 SKAP1 SKIC2 SKIC8 SKIL SKP1 SLC15A3 SLC25A12 SLC25A19 SLC25A26 SLC25A28 SLC25A3 SLC27A5 SLC30A5 SLC30A9 SLC38A9 SLC39A10 SLC39A4 SLC4A7 SLC66A3 SLC9B2 SLIRP SMAGP SMAP1 SMC4 SMIM12 SMIM19 SMIM20 SMIM26 SMIM30 SMIM7 SMUG1 SMYD3 SNF8 SNRNP25 SNRPB2 SNRPD1 SNRPE SNRPF SNURF SNW1 SNX14 SNX29 SNX6 SNX8 SOD1 SOD2 SPAG5 SPAG7 SPAG9 SPART SPCS1 SPG11 SPG21 SPIN2B SPINK2 SPN SPTAN1 SPTLC1 SQOR SRBD1 SRPK2 SRRM1 SRRM2 SRRT SRSF5 SRSF8 SRSF9 SS18L2 SSB SSBP1 SSBP2 SSX2IP STAM STARD3NL STMN1 STRAP STUB1 STX11 STX17 STX4 STX8 STYXL1 SUCLG1 SUGCT SUGT1 SUMO1 SUPT16H SUPT4H1 SUPT5H SUPV3L1 SURF1 SURF2 SUSD3 SVBP SYPL1 SYS1 TACC1 TACC3 TAF10 TAF12 TAF1D TAF2 TAOK3 TAPT1 TARBP1 TARS1 TBC1D1 TBCA TBCB TBP TBPL1 TBXAS1 TCF25 TCF4 TCL1A TDP2 TEFM TERF2 TESC TEX30 TFDP1 TFDP2 TFIP11 TFPT TFRC TGIF1 TGIF2 THAP1 THAP11 THAP2 THAP4 THG1L THOC1 THUMPD3 THYN1 TIA1 TIMM10B TIMM17B TIMM21 TIMM50 TIMM9 TIPRL TLR1 TM2D2 TM2D3 TM9SF1 TMBIM4 TMC6 TMED1 TMED3 TMED7 TMEM109 TMEM126A TMEM126B TMEM134 TMEM138 TMEM14A TMEM14C TMEM154 TMEM156 TMEM161B TMEM167A TMEM179B TMEM18 TMEM205 TMEM216 TMEM218 TMEM35B TMEM50A TMEM60 TMPO TMX2 TNFAIP8 TNFRSF13B TNPO1 TOMM6 TP53BP1 TPI1 TPRKB TRA2B TRAPPC12 TRAPPC13 TRAPPC2L TRAPPC8 TRAT1 TREX1 TRIAP1 TRIM59 TRIP10 TRIP11 TRIP4 TRIR TRMT10C TRMT1L TRNAU1AP TROAP TRPV2 TSEN54 TSFM TSLIG3A TSR1 TSR3 TTC3 TTPAL TUBGCP2 TWF1 TXN TXNDC17 TXNDC9 TXNIP TXNL4A TXNL4B TXNRD1 TYK2 TYROBP TYW3 U2SURP UBA2 UBA3 UBAC1 UBE2B UBE2C UBE2F UBE2K UBE2Q1 UBE2V2 UBE3A UBE3B UBL7 UBR5 UBXN6 UCHL1 UCHL3 UCK2 UCP2 UFD1 UGGT2 UIMC1 UMAD1 UNC119 UNC50 UQCC4 UQCRC2 UROS USP15 USP28 USP3 USP34 USP39 USP4 USP44 UTP14A UTP23 UXT VAMP5 VASP VBP1 VDAC1 VMA12 VMA21 VMP1 VPREB3 VPS25 VPS29 VPS36 VPS37A VPS45 VPS8 VRK1 VTI1A VTI1B WASHC3 WASHC4 WDR12 WDR18 WDR43 WDR47 WDR54 WDR70 WDR77 WDR83OS WIPI2 WNT16 XAF1 XIAP XRCC5 YAF2 YBX3 YEATS4 YPEL2 YPEL3 YTHDC2 ZBED11 ZBED5 ZBTB17 ZBTB35 ZBTB44 ZC3H13 ZCCHC2 ZCCHC9 ZCRB1 ZDHHC13 ZDHHC17 ZDHHC4 ZEB1 ZFAND1 ZFAND2A ZFAND5 ZFAND6 ZFYVE16 ZFYVE21 ZMYM5 ZNF101 ZNF141 ZNF143 ZNF266 ZNF267 ZNF274 ZNF277 ZNF286A ZNF296 ZNF317 ZNF322 ZNF395 ZNF420 ZNF451 ZNF518B ZNF544 ZNF580 ZNF600 ZNF644 ZNF761 ZNF780A ZNF800 ZNF84 ZNF880 ZNHIT1 ZNHIT3 ZWILCH
Column: CTM2-11-e253-s002.xlsx-Table_S4-Table_S4_Marker_genes_of_B_cell_subtypes; CTM2-11-e253-s002.xlsx-Table_S4-Unnamed_7
Caption: Table S1  Click here for additional data file

Paper: PMC7775989 (part 2 of 2)
